Paper: PMC10104878 (part 13 of 99)
Source: Rummagene, which extracts columns of genes from supplementary tables. Genes are given as human symbols even where the study used another organism, and not in the table's order.

Column: 41419_2023_5788_MOESM3_ESM.txt--Unnamed_49
Caption: on five independent GBM expression datasets for all the human TFs [33] (Supplementary Table **S2**)  Supplementary Table S2
Genes (1044): ARMCX1 AZU1 PAF1 SYNE2 BFSP2 PPRC1 TGFB1 KLHL11 PODXL2 BIVM EEF1D NXPH4 ZNRF4 C17orf78 AQP8 CYP11A1 U2AF2 NAALADL2 KLRF1 C6orf118 RPS6KA6 CDK13 NOX4 RARA MDC1 RO60 KCNS3 SEZ6L ZEB1 PRDM7 TOLLIP SP2 RNF139 RAB25 SLC39A6 PHLDA1 IDO1 LINGO1 S100A11 BIRC7 CCNP KCNB2 RFX3 FGA GNG4 NKAP CYP24A1 TXNDC16 ATP11A HS3ST3A1 EPN3 LTK LMTK2 SPRYD3 LOX SYNCRIP TECPR2 TEX10 PAX5 MYH14 HCN2 IRF4 GAD2 SPPL2B PKN1 C11orf16 CCS ZNF418 HAS1 SLC12A9 ERCC2 CHORDC1 CEACAM3 GTF2E1 ZNF567 ITGA2B HDGF KIAA1549L ANGPTL4 RBM12B A1CF SH3BP1 MROH2A CSTA BLOC1S6 PPP2R2B ZNF575 DOCK2 HPN KLF10 ZNF274 ZNF207 ARHGEF26 CBX1 MRAP SARM1 MED1 GBP1 ATP6V0A1 DAPK1 SPAST H4C8 YIPF2 SMAD4 C6orf89 BROX COX6A2 SNAI2 CPNE3 LHX5 INSL6 TRIM23 HPRT1 ATP5F1D ZNF696 LUC7L3 RAB11FIP1 NANOS3 ZNF300 TAS2R50 NT5DC2 SGCB MASP2 E2F2 KCNA3 HSPA13 TRIM33 SEMA4D OR4D2 XRCC6 SMC4 UBE2D2 CXCL8 SPEM2 CTSL HCN1 DNMT1 ALDH3B2 ZNF563 CHRM5 FAM3B GCN1 NACA ACTR3B SPNS3 ZFP3 ANKHD1 PDLIM7 RGS10 H2BC1 NME6 SNCB CXADR ZNF554 EPN2 ZNF773 RSPRY1 KRT12 GNL3L FMO1 RGL2 ESRP2 SUGT1 FOXC2 CCR9 CTPS2 KDM2B CYP4F2 SLC16A6 SHC2 SAA1 SLC22A17 PAXIP1 ACOT6 ZC3H18 DPP3 P2RX2 MMP15 SHF BRAF ESYT1 RPGRIP1 NPM3 ELOF1 FLCN SLC44A4 ZYX ACAD8 NOS1 ZKSCAN2 SLC25A44 NFXL1 RBM39 METTL8 DCAF4L2 PHOSPHO2 SOX9 CIB2 KRT14 ACAP1 PKNOX1 BAZ2A ECM2 BRAP BLTP3B JPT1 RAB42 LHFPL2 LSM14B GPRIN1 AP1M2 ADAP2 PIK3CA GSDMB SPECC1L ATP1A2 CEBPA FANCF OXER1 TCF7L1 ZNF443 RANBP2 ATRN ZNF468 TIAL1 MIDEAS LRRC37A2 PLEKHM2 SLC1A3 RFC3 ZNF784 S100A7 RAB11FIP2 FRY ZNF333 BECN1 RASL10A COL5A2 VPS52 APOBEC3F TRIT1 FARP1 C3AR1 TFAP4 ARID2 GPR68 CNTN3 ANKRD29 PTPRR ASXL1 ABHD13 KLK11 YTHDC1 SEMA3C NIF3L1 CTDNEP1 SMAD1 FFAR2 HDAC2 CYP11B2 RUBCN MRPS5 ZNF217 ZNF500 CEBPG HUS1B FXR2 XRCC3 MAL FUBP1 HBEGF MECP2 ARHGAP18 TIGD1 TMEM259 TACO1 PRPH BCL7A ZNF43 SOX11 UNC13A PIGK PRDM8 SFMBT1 CEACAM19 NPBWR1 SOX17 ZNF671 AKAP13 DUSP12 PABPN1 GIPC3 RDH10 XPO1 ZNF805 ATP2A3 NOP58 GATA1 SLC7A9 TRIM10 PWWP2A ABHD16A SCAND3 NFYB EEF1G CYP7A1 TM6SF2 HOXB2 SPATA13 DBR1 NPAS1 CSPP1 PPTC7 NF1 ZNF250 PHOX2A LCAT NSMF RHOU C1orf116 ETV6 NPC1L1 NOX1 DNASE1L3 SULT1C2 ATAD3B ZKSCAN5 EIF1B GCG SEMA4C ATP1A3 ABCF1 GCKR PTPN18 POU1F1 TCIRG1 PPP1R3F NKIRAS2 CDK11A TAF1L MAT2A MYNN ALPG HOXA7 MS4A15 HOXB13 VPS54 DCP2 NASP ASB10 MUC1 KPTN CAPNS1 STX17 ZNF254 AURKC VAX2 ZNF71 CCR4 TPCN2 MKRN1 EPB41L1 RAB27A FOXP1 SCRG1 ATP5F1C ZNF223 TCEAL7 BRWD1 RRM2 SLC35B3 TAF6L MAP4K5 ATG14 SSTR3 LZTS1 EVA1B ST3GAL2 KDELR2 NUBP1 POP4 DDX47 CCDC70 MCM7 ZNF791 CSAD SENP7 CNR1 GNRH2 DUOXA1 RETREG2 FAM117B CIPC LPIN1 FSCN3 ZNF594 ILF3 CSRP1 NONO CEP162 ZSCAN16 DROSHA ANKFN1 NOC4L PNLIPRP1 MEGF9 RBM33 ZBTB6 CREB1 MAFA GIMAP4 MYH7 CTSS ACSL5 SCML2 GML BCAS1 DMD AP1M1 TSPO2 CLDN18 TADA1 SOHLH1 MAN1C1 FASN SAMD4B ZHX2 ZNF667 FOXG1 THYN1 TRO LETMD1 ZKSCAN1 SLC16A1 CHST10 RNF38 ALG6 MORC2 PTBP1 DLGAP5 ZNF10 IVNS1ABP SON FNBP4 SUPT5H SOD3 USP24 EIF3B REV3L TFF1 ANAPC1 GRAMD1A MIA2 FAM76B PLEKHA7 FHL1 GHRHR ZNF227 AFF2 CYP2B6 DMXL2 TRA2A RIPOR3 ZDHHC15 PLA2G2F CSNK1G2 POGZ PDLIM3 TARDBP USP37 JADE2 TCERG1 ZNF709 SRPRA ZCCHC14 SLC17A5 RAPH1 MSANTD2 GTF2I BRAT1 CHRNE AJUBA CKAP2 ZNF446 CEACAM1 SIN3B YY1 PM20D2 TRIP10 INTS9 C14orf180 MMD2 HDAC5 APOL3 MLN SETD5 TIE1 PTTG1IP TREH PLIN2 NOC2L TBL2 SLC25A13 ZNF507 SHCBP1 ADRA1B CIDEA MOS ZMYM4 LCE1F BHMT MUC5B GPR27 ATF6B AP3D1 POU3F1 EXOC3L1 ATF1 ZNF574 KLF17 ERP27 TMEM190 RRP1B ABCA7 ACBD4 TAPBP NELFCD ZNF654 COL12A1 RBAK ANKRD42 LYPD6B MYCBP2 CENPM NEK6 MICU1 BGN NFE2L2 MED12 PLA2G4F GPC2 NDRG1 EED DCBLD1 MCM9 PRAF2 YY1AP1 C14orf93 PHYKPL BTNL3 PDE6G ST7 SLC22A16 ART3 PCNT PRLR SCUBE3 NPBWR2 FKBP5 SIT1 PLEKHA4 DCT ZAN RDH5 SLC14A2 TRAF3IP3 CPNE1 HIVEP3 ELMOD2 ZNF221 CPNE7 MRPL38 PVR DENND4C NFIX FTCD ATF2 CDK5RAP1 PRRC2B UBR4 SCRN3 FCGR2B CHTOP MYOD1 PKDREJ RNF138 MYH2 CD4 CCL1 DDA1 ZNF208 LCLAT1 GRPR CLBA1 HNRNPH3 PLXND1 PAX2 ZNF284 GLIS3 CPB2 TFEB NAA35 DNAAF9 ACTR2 FMN2 NMU DHX9 RAD21 GYPB PLXNA4 RFC2 ATP6V1D CLCN1 CEP112 H1-1 NEURL1 CRYAA FEV PRAMEF8 PRPF6 HHLA1 MSX2 NEMF ZBTB49 CAPRIN1 CXCR4 TPSD1 KCNG4 FBF1 GRHL2 TSPAN10 COPA VIRMA EDN2 ADGRF1 PUM1 ZNF197 OPN1SW CAMK2N2 CSK UBE3A ZNF337 ACYP1 ZNF83 ZNF562 IL4R PLA2G5 TRIM50 PALB2 GLI4 ANP32A DCAF10 TGIF1 PIGF ZNF292 POLH ZNF766 CRCT1 SNRNP25 YWHAQ ABTB1 OR51E2 KLHL23 KCNK10 INSR EDEM3 ELF4 DNAJB11 METTL1 DZIP1L MARCKSL1 KATNBL1 GYG2 DECR1 LYPLA1 DIO3 AOX1 THEMIS2 C1orf105 EPB41L5 MAGEB4 RNF144A ADM2 ME1 IFT56 KIF11 ETAA1 PCDHB10 CDK2 STX11 GRSF1 ZNF512B HDAC6 PLCD3 NOP56 COPE POU3F3 SP4 ZNF32 BAIAP2 IER5 ADARB2 IRF3 TNKS EGFL7 ADRB1 SENP8 NEK9 STARD13 RNF44 SIPA1 NR1I2 SALL2 SEMA6A HECTD3 ZNF623 CTIF MAP3K15 USP39 IRX4 ADAMTSL2 INSRR APPBP2 ZNF426 SACS NR0B2 ST6GALNAC4 SMC1A CST8 PNMA2 TAS2R31 SOX3 RGS9 APOBEC3G WASF2 CASP8AP2 ANK1 EVL KLHL5 NAA15 ATXN2L COL1A2 PRDM5 H2AC16 RHOBTB3 SNAPC1 CLDN17 MUC13 BIRC6 CYP39A1 EMP3 SUGP2 PARG MBOAT7 MTMR11 NOVA1 RDX LAMB2 CFDP1 CTCF ASXL2 HES7 GRAP LAMTOR5 PLCB4 ZNF782 PRKAG1 CHRNB1 ATAT1 FZD1 CBX7 CHI3L1 ZFP41 PODNL1 RNF213 BNIP1 CNNM2 KCNK15 OR1B1 FANCI AMBP SCN3A WRAP73 ZNF140 IGBP1 HMG20B GP1BB PRMT6 EPHB4 GTSF1L PGBD4 IQGAP1 ZNF678 MC1R ZNF57 ZNF441 SERHL2 POPDC3 NR2E1 ZNF383 ZNF277 MRGPRX3 SERPINA11 AKAP10 R3HDM4 CHRNA4 MTHFD2L CDSN ADD1 ADGRB3 TKTL2 NKX2-5 PDCD6IP CDHR5 EYA2 OLFM4 NIBAN1 HID1 CXCL3 ZNF76 HSF2 SGF29 BTF3L4 MYOM2 TSPAN7 CEMP1 SZT2 HMGB1 HYCC2 SERPINB4 SCO2 FOXE1 CCDC198 AP3B2 TSEN15 RAB3D DUSP22 CALML4 YPEL4 ZNF136 HPS1 ADO PROZ TRAM1 ARHGAP24 LUZP4 SCAMP1 ZNF579 IBA57 PNN CEP68 ANKFY1 BICRA C22orf15 TUBB1 ANKRD7 OR1D2 ZNF2 OVOL1 CHRNB2 LRTM1 FAM43B SERPINB5 CHST9 ECH1 ARK2C CUL3 ZNF225 ZNF133 KRT6A CDC20 SOX4 RPL36AL HCN4 SOX2 KLHL7 CMTM3 SAMD10 CKM WNT1 CD34 PPARGC1A LMX1B CYP27B1 ZNF785 PRSS12 ATM NET1 ZNF641 DDX31 TRPM1 OSER1 TTC21B GNAZ SOAT2 OR1A1 ZNF584 ZNF155 PIN1 LATS2 MRPS7 LRATD1 DOHH GOLGA3 SQSTM1 WT1 KRT35 PPP1R1C FGD1 HMGN4 HCFC1 PNISR KIR2DS4 TMEM178A ARMC5 KRTAP5-9 EXOC2 SLF1 ZNF684 TRIM29 HTR3A SERPINA3 JARID2 RNPEP HCK MMUT CACNB3 CXCR5 SLC7A8 TASL MAP3K1 SYMPK LRP3 ZNF772 KMT2A RSBN1 NISCH NDOR1 ATP2A2 MBP HNF4A ADRA2B MGAM ZNF134 SLBP IFI30 ZNF408 NECTIN1 DDX52 GRIN2D ZNF764 ZNF45 MCC ZNF177 KLK14 SETBP1 CA10 RAD51 TACR3 DOLPP1 TEKT5 FBXW9 ZNF688 SULT2A1 MACF1 ZNF112 MOGAT2 FGF3 PTPRS DCTN4 SHROOM2 KIAA0232 DOK6 CYB561 TACC1 MPZ BEST2 F2 MAP3K11 PRPF39 VSX1 KCNC2 INAVA TRIOBP PBX3 NR1I3 TAX1BP3 SALL3 PGAP1 LRFN3 ZNF100 FBXO4 ZNF536 OR51T1 BPTF SS18L1 DCBLD2 VDR ZNF473 GINS3 HEATR6 KRT34 PML U2SURP PTPN23 TUBGCP5 BCKDHA KAT6B COX7C MSI1 YJU2B VGLL1 KCNE1 TCF7L2 DEFB125 FZR1 MAMLD1 SERPINA4 TMEM14C EME1 EFEMP1 CHRNG FRA10AC1 TRIO OSGIN2 SLC37A2 GATA3 ARHGEF12 GPX2 PYGL KLK1 ARSD CHKA RNFT2 GLP1R MSMB RIF1 SPATA16 HTR2C PRPS1 H2AC14 ZNF571 ALG3 TMEM87B

Column: 41419_2023_5788_MOESM3_ESM.txt--Unnamed_50
Caption: on five independent GBM expression datasets for all the human TFs [33] (Supplementary Table **S2**)  Supplementary Table S2
Genes (1039): ZBED3 KLF3 SENP7 PLEKHA5 CGA BRD4 CBS PTGS2 PPM1B DDX42 MYH3 CR1L MUC16 ACTN4 TCF12 SPIN1 TCHP AQP1 ZNF420 RBM39 GOLIM4 KDELR3 CSH2 BRPF1 SOSTDC1 SUOX CDS1 ZNF26 WASL KLF7 FOS LRIG1 SH3GLB1 CA12 ZNF331 CYP2F1 LTA TPM4 ZNF527 ZNF443 INSL4 COX6A2 D2HGDH LYPD3 MYO9A RNF40 KATNIP CASC3 MARF1 MPHOSPH8 FCRL2 RASL11B NFATC2IP TONSL DDX24 NPHS1 SENP6 ZZZ3 CSMD3 C14orf93 INSIG1 CSK CEP162 DEFA5 IFT38 SCML1 HMGB3 KLHL23 QTGAL ZNF528 HSP90AB1 TCEA2 OR3A3 RTN2 HAND2 BAZ2A GEMIN4 CLDN5 NOVA2 KIF14 VPS13D LRRC3 KRT15 NR2F6 MSC HTATIP2 GABPB2 MPZL2 PPAT ACBD4 CTSV TLN2 CD1C CBARP TMPRSS4 MNMIP1 SCNM1 ZNF776 CSTF1 ZNF419 MTNAP1 MID1 GALNT14 SELENOV SALL2 SPPL2B MS4A4A ACTR10 RPL18 CSNK1G3 PLEKHF2 AGAP2 FKBP3 ZNF579 POGZ MEX3A MCL1 IMPACT TFF2 ZNF667 FABP7 POU3F3 ANO6 RDH10 OXT CEP44 PTOV1 CTR9 CNTFR PLK4 SPC25 RNF24 SNAI3 ACSL4 ST3GAL1 BCAS2 SNRNP200 CORO1A MCF2L ATP9B SUMO2 RRM1 HIC1 HEXB OTUD6B CD68 HAL RORA ZNF320 MED12L SETD1A RNF166 FGF6 ZNF786 ANGEL2 SPINK13 PLEKHA3 PATZ1 CYP2A6 KRT7 CYBC1 AGPAT2 PA2G4 HIBCH SRSF10 ULK4 CNOT3 RSBN1 SPATA13 KLF12 IDI2 DHX15 FOXD3 NCR3 NAA60 MFHAS1 SSTR2 RCHY1 SS18L1 TRPC4AP ATP5MC1 PAX9 FGF14 GRM1 INA NFX1 OSGIN2 LACTB ANKS1A PPRC1 TFEB PHF6 ARHGAP44 DPP4 EPHB2 ZNF816 FST MBD2 LRRCC1 ERLIN2 BAZ1A LTBP3 MTSS2 MGRN1 CHRNA3 LUC7L3 FAM120B GPX2 MEX3C EEPD1 ZFR ZBTB39 CHD7 ZMYND11 CNKSR3 NRG2 OBP2B BICRA ALG8 PLEK UBXN4 MGA CEP95 IL19 ABO MZF1 ZNF566 SH3TC1 KRT76 WNT7A SSH3 PSG9 ZNF425 SLC2A2 RANBP6 IL18R1 PCNT SH3BP1 PRG3 ZBTB48 ROBO1 DRD5 SLC6A6 NCKAP5 FBXO11 ANXA11 HPCAL4 RASGRP3 HSF2 TRMT1L ANAPC16 CSAD ATP1A4 ZNF507 FRMD1 OR2A12 FAM194C EPYC GET3 SLC61A1 DCP2 S100A4 ZNF805 ZNF761 THOC5 TSC22D4 NOL4 MED1 PLXNB1 MYOD1 MAP4K3 EIF4A1 OR2J2 ALPI NFIX YTHDF1 AVPR1A BLTP1 CHI3L1 APC ZNF521 TTC36 SLC36A4 GLS NXN GLYATL2 TPRKB ARL15 ZNF530 OTUD7A OR10A2 LCE2A TET2 BTNL2 DYRK2 ZNF558 CSRP2 ACTL6A GAS2L3 MEPE TMEM94 USP49 YBX2 SARM1 LYL1 CHMP5 HNRNPDL ARNT KRI1 IQSEC3 MSL1 MMP17 SLC7A1 UTS2R ERCC2 CHIC2 TMEM131 C4orf46 CYREN PLEKHF1 CYP1B1 ORC3 ANXA7 WDR12 CISH LARS1 FGD6 ZFP36L2 CPN1 SERPINA11 SLC36A1 RAB25 ZNF146 ANKIB1 ATF7IP2 NUP43 HDLBP ALG13 C1GALT1C1 USP20 RNF135 PEG10 HEATR9 DNAJC28 SSR1 UBTF CACNB2 ZNF319 MYH13 MYO5C ZNF311 DDX21 STARD5 GPLD1 LMO1 CTH SPATA32 CSRNP2 BATF IL15RA HTR4 ADAMTS9 ZDHHC24 ZNF277 MCMBP ACTL8 TIGD1 ERI2 DDOST GLMN PITPNC1 SMYD1 ZNF423 BORCS6 RNH1 DYM MYD88 MOG H4C11 WAS ATP8B1 HTT C1S MGAT3 ZNF772 OTUD4 PIAS4 TTF1 ZNF30 CACNA1S SLC34A1 CCDC97 HPX LAX1 COX6B2 HRK CTSC BDKRB2 ANKRD12 MUC17 MX2 B4GALT5 SNAP91 ERF KANSL1 PAX4 INTS15 SUPT16H BAHCC1 AOAH ATXN2 H1-10 DDX52 SLC26A6 LRRC27 OGA EIF1 COL5A1 ABT1 NDST1 DOT1L ZNF7 TSPAN7 KIF2C IFITM5 TMCC2 CETN2 PACC1 CDCA2 ZNF696 DHRS9 MMP9 RHPN1 HCFC1 ZBTB33 CPA2 METAP2 SLN CST3 SCCPDH CA10 HNRNPA0 IRS2 ANAPC1 MCF2 HIC2 FRS2 GRIN2D REEP4 BBOF1 ZNF567 SEMA6A XDH TNFSF12 CCNB3 CCDC85B ZNF107 KIDINS220 HSPA5 YJEFN3 GPR52 SLC25A36 NMUR1 SPMIP5 MED13 ACSM3 POU3F2 KLF2 CPOX TLX2 VIPR2 CRKL APMAP BLNK SLC9A8 VAV1 BPTF SPR QRICH1 RNF139 TRUB1 SLTM PABIR3 GINS3 PRR3 COL9A3 KAT7 HNF1A RRP1B CEBPZ INSL3 CLCN1 ZNF449 MAFA SLC30A7 ABCC5 ZDHHC18 SMC5 GHRHR POLI MUC15 LAMB3 DDB1 APAF1 ZNF141 CHERP MVB12A GALNT11 PCIF1 ZNF501 ZNF675 SPEM2 PLEKHH1 EIF2AK1 SF3A3 HEBP1 ATP5F1B BEND5 MFSD1 PRM2 PPP5C RPRM BTC AFF3 TMEM200A ANAPC7 ZNF18 KEL HDHD5 HS3ST4 SIAH1 ZNF681 SORD NLRP7 PRP4K APOA5 FNBP1L USO1 DOK5 PKP1 CASP7 TOPORS ARF5 SRRT PAX5 LHFPL6 BUB1B LSM10 TPX2 CTIF PLAG1 ALOXE3 TRIM50 SLA DPH2 TBP STOML1 MYEF2 MAP3K1 UBQLN4 PCDHB15 ELAC2 PTCH1 ZBTB20 HOXA9 ZNF671 QSER1 GPR135 FZD10 SPIB ZSWIM3 ZNF430 SETD6 MAP3K9 KCND3 A4GALT UGT1A6 RSPH6A N4BP2 MTERF1 ANKRD2 TIGD3 TIAM2 ATP12A SERPINB3 GPHRA CIMAP1D DHX9 FGF4 ESCO2 ZNF91 PSMB9 CACNG2 UMOD ACTL6B APPL1 DLC1 SNAPC4 ABCA4 LRRC2 NXNL1 CFAP65 RAE1 HMGCS2 C11orf68 FLG NPFF IREB2 PKD1 TIPIN CRX SGO2 EPHB4 TFR2 ARFGEF1 HTATSF1 ARMCX1 PLK2 BMP2 TRIM33 SAA2 PLAAT1 ACAA2 STEAP3 ADORA2A GPR183 SPC24 PXMP4 ABL1 OR56B4 ATF6B EMX2 PRODH2 PARP10 ZNF236 ACSM1 UBR1 ABL2 ZFHX2 CCSER2 RHBG FOXN1 CCDC185 ZNF195 KCNC3 PDZD8 RGS16 FAM222B PKLR SAMD9L COL8A2 MPZ AASS ZNF85 ETHE1 SQSTM1 ARIH2 ESRP2 AP1M2 CYP2A13 STAT1 ITGAL HOXC11 ABCG5 MTX2 PIP5K1A MYO6 PRMT8 KRT6C CDH20 TNKS POLE SUPT5H RNFT2 LPAR1 FAM76B EPAS1 ZNF35 KRT2 TCP11L1 ZNF775 NCOA6 EVPL MORN5 CLDN6 DUSP15 BMPR2 SETD5 FYN GAS2L1 ZNF74 TRIM46 SRCAP PCDHB1 DKK4 COX15 ELFN2 ZBED4 RNF39 MFAP2 RAF1 HLA-G GIPC2 TMEM158 TRIB2 PRSS8 MMAA ZNF691 BAGE MUC5B BHMT CHRM4 PROSER2 XRCC5 ZDHHC21 MYC GUCY2F BRMS1 COL5A3 PRUNE2 RPRML CTCF ADAMTS7 EIF4B HSD17B2 PTPN12 HLA-DPA1 COPB2 ZNF594 ABCC9 GLCCI1 CAMSAP1 HTR1B PPP3CC C6orf52 SORBS3 JAKMIP2 CLDN3 LMAN2L ENTREP3 KLRC2 DHX35 TSKS SPIN3 SP4 HCN4 ZFP30 PRDM2 PHLDB1 PPP2R1A CDK5RAP2 WDR90 RBM23 MCRS1 HMBOX1 PKN2 TUG1 STK11 ARAP2 OBI1 ZNF19 LRRC8C ADAMTS3 DGUOK ZNF283 SLC16A11 TDRP HOXB13 ZMYND8 GRIK3 WDR13 JAG1 BEX4 HSF2BP ZNF573 COL15A1 CDYL IL13RA1 SLC13A1 ANKRD24 SLC12A3 GRIPAP1 CCDC186 CLDN18 ASTE1 SURF6 ZDHHC17 RAB2A DNM2 LUC7L2 PCDHGA8 TUFM FZD3 NET1 RIF1 KCNH5 ZNF426 CXCR5 ASNSD1 HMGB2 MTMR4 FOXF2 C11orf16 KHDRBS3 LAMP1 ENAM SLC2A14 GARRE1 LRIG2 CDKN2C ZNF334 TBX15 CREB3L2 PSD2 PDE7A MUC13 COLEC10 THAP11 ZXDC RANBP9 KLRC3 TAX1BP1 LRTM2 IKZF2 MIA3 TNFAIP3 SMARCA5 WDR5B CYP3A7 GPSM3 FNIP1 GADD45A PDXDC1 PNPLA1 DUSP9 GRAP2 SLX4IP FGFBP1 SLC22A7 ERCC5 FAM110A SCO2 ZNF211 PRSS27 SCML2 SIGLEC6 ATXN3 ANKHD1 UBE2R2 SLC18A1 PCK1 CAPNS1 DDX18 PPP1R9A CSF2RB GPRC6A CNTN1 ZYG11B ARHGAP35 EP400 TM9SF4 MAGEB3 TDRKH ZFHX4 CFP CCT4 MYOG CCT2 TRPM5 COL3A1 RRS1 AMMECR1 HCCS CLEC4M ST7 RGS12 IKBIP CCNL2 SERPINB5 PAX1 AFF1 PIP SSRP1 MIPOL1 CAMKMT B3GNT5 CAVIN2 GPNMB ZSCAN31 FAM216A KAT6B MGST3 EXOSC7 SETD2 IL1R1 ANKRD11 GNAT2 ADRB3 DIPK1C ONECUT2 SSX1 MED13L ARHGAP32 SLC17A4 RTP4 APOBEC3C ZBTB40 OR2C1 MYBPC2 FXYD7 ZNF75A ATG4B LIMD1 PIP4K2B UBE4A GINS1 GPR162 HOXA3 COG8 NBR1 DEPDC7 OLFM1 HES7 DNA2 MYEOV AMELY SCAMP4 PABIR2 DGKA SLC25A33 PREP ATP10A SOCS1 KDM7A EXOSC6 KLK12 MRPS11 NAA15 UPK3B CUX1 ZNF709 RPRD2 KLF6 GBF1 HOXB2 TUBAL3 ZNF672 DHX34 FANCL PDLIM3 DNAJC3 ASXL1 DDN SACK1H SASH3 SF1 GPR150 LYPLA1 F2RL2 SNRNP48 NKX2-1 FBXL4 AGRP IFI30 SMARCC2 COL1A1 ZBTB43 PDCD6 SLC7A10 TSPO ZNF391 JAK3 OSBPL7 SEMA4G APC2 REPS2 SGCG CPB1 EVA1B MCTP1 AIM2 BMP10 DIO1 ICAM1 ASCL1 DUSP1 C10orf95 THRB POU6F1 SLC1A2 RBM25 ALMS1 VCPKMT PRDM7 BMP3 MOB4 FGF18 YTHDF2 IQGAP2 HSPB3 AMBP SYPL2 BSG RASSF4 STAG2 FOXO3 GPR171 ADCY7 SLC17A2 TDG HCN2 ENG HDAC2 TSR1 TCF4 HBE1 NECTIN2 CALML5 ISG20 WIZ ZNF383 TSPYL4 SOX8 AP3M2 DGCR8 TNMD ABCA2 BBOX1 WWTR1 MIEF1 SLCO5A1 CCL1 PBX1 ZC3H4 ZEB1 MAP2K4 AREG RAVER1 HSPE1

Column: 41419_2023_5788_MOESM3_ESM.txt--Unnamed_51
Caption: on five independent GBM expression datasets for all the human TFs [33] (Supplementary Table **S2**)  Supplementary Table S2
Genes (1042): UNC5A H2AC11 PNLIPRP2 TMEM60 BDKRB1 P2RX2 MIER3 SUMO3 HAUS5 GPX2 ZNF77 TMEM68 HS3ST2 MIB1 ZNF275 THOC2 KLK12 FGFR4 TMEM80 MMD2 KLHL10 HIKESHI MMP14 ZFP36L2 CEP112 PRRC2B STAM ALOX12B SRBD1 CTAGE1 WAPL NCOA1 AKAP8 ABI3 CALU FAM193A SEMA6A CAPN1 KRT33A ALAS2 SLTM MNDA CEP44 JAG1 CORO1B NCKAP5 CD101 GCKR COL1A2 RRM2 SLC12A6 GTF2I IL4 MYL10 PCDH1 SETD3 ADAMTS17 ADAT3 RGMA MSTN ZNF773 YIPF2 SFSWAP MSRB2 CLDN17 BATF2 MMD SUPT5H SOX2 TUBD1 RSPH6A C11orf16 PKN2 ARHGEF4 CR2 ATRX PGBD1 HOXB4 ZNF157 C2CD3 BTNL3 NOL11 NEUROG1 ZNF384 PIK3R4 LAMC2 SPIN3 ZNF175 FANCE MICALL1 VPS45 NIPSNAP2 TRIM33 REC8 KIFBP OXER1 A4GNT TAF4B COL5A2 TNFSF4 ANKFY1 TULP1 DUSP9 NPHP1 SSUH2 FCER1G ZNF575 RNF5 PARP4 COL6A2 RAB3D HLA-A ZBTB20 NCR1 JRK USP9X ZNF596 SLITRK1 ZNF140 MAST2 CA3 FSTL5 C1orf56 ZNF594 ZNF709 NAV2 SULT2B1 AVPR1B TMEM185B SCD5 SLC14A2 PKIA HNRNPLL ACIN1 HIC2 ITPR3 CD8B NAPB DAB2 ZNF567 GRIA2 SAA1 AGPAT5 NETO2 ANKRD26 E2F1 TRAM2 SLC35A1 SP100 BOLA1 ZNF3 CETN3 MTCL2 MMP11 MYCN FGB F3 RTP4 RNF34 METTL8 BTN2A1 ILRUN LIG3 NLRX1 SNRPF RALGAPA1 LSM14A HOXC8 C21orf91 ANK1 FBL PDCD5 HOXA4 MRC2 CSTF3 CHERP PTPN13 UBXN7 NSMAF TLL1 PROZ INHBB PIKFYVE OSBPL8 A4GALT KHSRP SAC3D1 SCLT1 MYO9A BPGM ARID5B KMT5C CSAD IL18RAP SERP2 GNG4 VAMP2 RIF1 RAB3GAP2 MED28 LETM1 HGD ZC3H4 ZNF22 SIAH1 GSTA5 JDP2 ATP8A2 PADI1 DUSP3 ADAMTS12 RNF39 POU6F1 PBX1 FFAR1 SLC16A4 KCTD18 PRKDC KHDC4 GRIA3 NMD3 MTBP ST3GAL6 TXLNA NKIRAS2 SRGAP3 BRAP PPP2R2B APLP2 MRPS26 CSPP1 BRWD3 VAPA CHST9 TMEM147 IQCC TMEM131L MMP2 PUM2 MLLT10 PCF11 SRSF10 PFKL B3GNT4 CCN6 CLK1 NFKBID DHX15 SENP7 BMP10 NFAM1 ZNF221 CDK12 SARM1 ZNF718 KIFC2 ELMO3 AFF4 MED1 SCGB1D1 TCEANC2 CASR TCFL5 NTRK2 CEP350 SEC23B MED26 NUTF2 MSL1 HNRNPDL KIAA0040 IL22 TIA1 TBX15 TBX5 SLC39A6 MGST2 FNBP1L CRX OR2H1 OGA CCDC174 CCR6 MYO15A JSRP1 FCRL4 ADAMTS10 CNGB1 POLR1H MATN3 GP1BB SPIB ALG9 FCHO2 ADRB3 MED13 CYP27B1 MYOD1 AMH CUL2 SDS KIF15 MARK1 NDUFA3 ZNF419 ANAPC1 RSBN1 CEACAM7 ZNF260 KCNH4 ATP2C2 KRT83 FANCM MAFF PARP11 FLT3LG SMC3 NPLOC4 PIK3CG ETNPPL CRTC3 ZNF83 HINFP BBOF1 ZNF526 GASK1B SNIP1 EMX2 NR1I3 DYRK3 ZMAT4 ALPI CTNND2 IGLON5 FAM124B MYH9 GUCA2A EHMT2 NMBR KMT2A MRPS7 AEBP1 PPM1J ACAD10 RUNX1 ZFAND2B NIT2 SUMF2 OVGP1 ZNF678 SSX7 DHX9 SMAD1 TBC1D20 WDR7 HNF1A SMAD5 ZNF254 TCF3 CHRND TIAL1 EXOSC8 RXRA MIA2 PWWP3B OTUD6B TERT ZNF41 KMT5A ZNF787 TRIM44 CYB561 PTGIS ZNF444 KLF13 F11R ARFIP2 PLA2G12A PNMA3 CDK3 CAMSAP2 GPR173 ARHGAP35 KRT12 ATXN2 ARFRP1 TBR1 PAX2 ANKRD24 MYT1L RPS6KA5 MYO1F ATP8B4 PLCB4 CLIC1 ZNF429 HOXD11 PTGER1 EIF2S3 SLC5A5 SOCS1 DNAH14 THAP10 DLD RNF8 SORBS2 ELOC EN2 HNF1B GK2 CDK5R2 LIPA RRP15 RAVER1 TMEM31 SNRPA ATP2A3 MASP2 MIEF1 SPINK5 GALR3 XPO5 RNF24 NRP1 ZNF398 DDX19A ZIC2 RAB1A TCOF1 ZNF99 LONP2 SNRNP40 ERBIN AGXT KIF2A C8B PAK5 KDM5B DDX52 FLRT2 RAB3IP ANKRD49 CAP1 UGT2B11 EHMT1 CHIC1 FOXI1 ANXA2R NEUROD2 DLX4 PRPF31 EFTUD2 OR2G3 HS2ST1 STMN2 AP1M1 NIFK BDH1 KLF16 SHPRH SLC9A2 PHF20L1 CCDC66 OR5T2 KCNK12 CYYR1 MSX1 ATP1A2 ANAPC2 ZNF532 NANOGP8 CEND1 CSF1 PCGF2 MLXIPL BPIFA1 SERPINA6 IDUA HSPA6 ACTL6A BARD1 CTC1 YPEL1 WWTR1 VEZF1 GJD3 GARIN4 SCRIB UBA52 YJU2B DIP2C SH2D1A KLF8 SMR3B HFE PHF21A PNISR HMG20B PDCD6IP ENSA GRIK3 BUB1 KIR3DL3 VPS37B RBM26 GRIA4 PRUNE1 ERICH1 SLC34A3 PANK3 ZNF302 GANAB ADCY2 PSMD4 HNF4A ZNF565 MVB12B VEGFA CAPZB KANK2 PRDM2 ZNF700 HES7 ORM1 CCAR1 PRR13 TMT1A NECAP1 ZNF253 GARRE1 MAP7D3 WIPF1 TRMT13 AKR1B10 HERC2 CARD14 CRYBG2 TINAG MB21D2 TRRAP SGO2 CFAP210 RFXANK TRIB1 FNDC3B COX20 POGZ EFNA1 ZBTB1 ZNF572 GBX2 DUSP2 ARHGAP31 MAU2 TSPAN10 RIOK3 C4orf33 FAM78A FAIM AHDC1 CSTA ALG13 RBM4 PTCRA ONECUT1 SHCBP1 NKX2-5 CIAPIN1 CUL3 ZNF776 RAB25 ARMC7 CCDC22 STAG3 BATF SGTA MYO16 KCNJ2 C9orf78 INHBC OR2G2 CHST8 TGFB1 SNRNP200 DVL2 TBCB NR2E3 DAB2IP NLRC3 SERF1A RBM4B ZNF45 SRSF3 ZNF280A ETV1 TRPM6 ZNF485 CFAP410 CNOT4 ARHGAP33 PLIN2 CHUK ANKRD36B CBLB MSANTD2 SLU7 DLX2 RIC1 LYPLAL1 ZNF346 DLG4 SH3BP1 CPA1 NAA16 CYP3A5 SET NSD3 ZNF345 KLK13 WDR26 BTBD2 GGT7 TAF1A SUGP2 HCN4 ZSCAN18 UAP1L1 PRCC GMCL1 DNMT1 SMG1 PHF21B USP48 SH2D3A NRDE2 MEOX2 COPA ZNF654 FSTL1 SNRNP35 PPP4C MC2R ECSIT TMEM187 CLEC4M ARID4B GRIN3B DPYSL3 APOA5 GNE DCAF12 ACTR2 NLRP4 TDRKH SLC51A PPWD1 DSTN IDI1 RBM39 MYT1 H4C12 COQ9 OTUD3 KCTD13 CACFD1 GMEB2 GPR160 ATP6V0E1 G6PD ADGRE3 RBM41 TRIM29 ZNF569 ATOH1 TRIM9 CCDC85A XCR1 LPCAT3 ZFP30 TUBE1 MEFV FEM1C ZDHHC15 BRD7 PAX5 KIAA0513 ACSM3 TREML2 ZNF37A NEU3 SAAL1 CPA2 LIN7A EIF4B ZNF134 GPSM3 KLHDC8B CIMAP1C MEAK7 XPA HCLS1 GABARAPL1 CNIH1 HS6ST1 ZKSCAN1 RCBTB1 STK33 CENPE B4GALT7 NLRP5 BCL7A FBXO44 TRAF4 EXOC3L4 CHD7 KIZ LDLRAP1 DYNC1LI1 ZNF606 RNF25 NASP SLC17A5 SLC22A1 KLRC3 YPEL2 LCMT2 PLA2G4E KRTAP1-5 RASA4 DHX57 SETD2 CMTR1 MAPK8 REPIN1 KCNC2 LRRC58 ANKRD27 DDX5 WDR46 USP3 ZC3H11A CAMK4 NECTIN1 SERPINA3 TPRG1L ZNF629 TNK2 PI4K2A ENOX2 RSRC2 AMHR2 SUZ12 PRPF39 ATP6V0D1 LRRC8A POU4F2 KPNA6 OR3A3 NMI FOXJ2 DIAPH2 ZNF574 HSPBP1 ATAD3A ZNF174 SLC24A3 SMAD6 HMGXB4 ACBD3 DNAAF2 BDP1 LRRK2 HECA LRRC14 NELFA CDH8 ORMDL3 ADH4 ATP6AP1 NFKBIA POMT2 ATXN1 ZNF16 ZNF443 SAMD9L RHOU WDHD1 SLF1 KRT23 AIM2 CTSC CREB1 CAGE1 PRDM12 MAPK1 CD3E YY1 MYEOV PEPD SPIN1 CYP2C9 ANKHD1 DIO1 GNB1 DDX20 RHO ZYX GUCA1B C20orf141 SLC45A3 GRTP1 PRKG2 URM1 ARL6IP5 CCDC70 PDS5B TRIM10 KCNMB4 TENT5A ZMAT2 DCP1A PEX12 METTL4 THSD7A TCF12 FBXO4 RIPOR1 EDC4 NPC1L1 ID4 HOXB5 DESI2 GNAL PMP22 NXPH2 ERH CIROZ CHRM5 ITPA PFN1 KLK6 LRRC42 PCDHB9 TMPRSS6 KRT77 IRS2 RPP40 KHNYN GAPDHS CACNG4 ANAPC7 HOXA6 KLF11 ANXA3 COQ8B DMD ATN1 CDX4 ZNF521 GJA8 CCDC86 HNRNPH1 SEMA4D ESRRA ST6GAL1 ZNF529 KCND1 AGL KIF3A EFHC1 TYROBP INSL6 NFIX KCNN1 ARHGAP5 LHX1 IER3IP1 DDX43 PSCA RTF2 NCAPH CETP CLINT1 PLIN1 MED9 ZNF782 DHX35 FBXW9 NPFFR1 CTNND1 FCGR2B GPR153 SHANK2 SLC7A6 OSBPL2 CEP135 PROX1 KIAA2013 RPA3 AGTR1 ZNF100 CD79A TEX13B IFNL2 C3orf22 TREX2 ZNF462 SMPDL3B CFAP20DC PARS2 SEC63 NFRKB MEF2B ZNF671 SS18L1 ZNF227 WDR6 MPND POGLUT1 ZDHHC12 MCCC2 CCP110 FAM86B1 SLC25A3 ZNF510 CCDC124 EZH2 HOXA13 TJP1 SALL2 ZNF383 GFPT1 PCDHB12 BTBD16 TWSG1 UPF2 GNPDA1 ZFP2 EZR PRKCD BRD8 JUNB PHIP GTF2B CBR4 SP7 DDIT3 CACNA1A SERPINB10 PAK2 PRG2 ZEB1 SCN2B GAB1 HMGN4 SMG7 KLF6 ARHGEF19 SH3BGRL SPAST AGAP4 PARD3B ANKEF1 KCNJ5 ZNF519 RAB11FIP3 MISP GAR1 PRICKLE3 PLXNB3 BCL11A MED16 CEP68 LTA CCDC167 NDRG1 OPN3 TMEM128 GPR25 ARK2N TNS4 UTP20 ADH1A KLK11 RPH3A IGF2BP3 EPS8 AFF2 AGAP3 ZNF585A ASH1L SCARB1 ART1 PRSS27 C20orf144 SNAP25 U2SURP PPRC1 TSKS ZNF696 TAS2R10 CEACAM6 BNIP2 INF2 CSN1S1 BMPR2 ZNF564 CHL1 NELFB UAP1 EMSY MRPS33 PLK1 CDK5R1 DSCC1 TNNI3K MTSS2 SLC39A10 CTNNAL1 POU3F3 KIAA1549 MINDY1 TNFRSF8 ABCB11 ZNF620 ZNF43 SLC6A13 RBBP4 SCML2 ATP6V0A1 CBX7 NLGN2 MED13L RRP1B TRIM25 MUC20 ABCC3 CARD10 OR10C1 TRIO IER5 TBX1

Column: 41419_2023_5788_MOESM3_ESM.txt--Unnamed_52
Caption: on five independent GBM expression datasets for all the human TFs [33] (Supplementary Table **S2**)  Supplementary Table S2
Genes (1048): BTBD8 KLHDC1 AGBL3 ARK2N BAZ1A CXCR5 ZYX CDX4 IQGAP3 FRY RABL6 NABP2 SLC25A13 SPATA7 GRM4 MAFA INKA2 MPHOSPH8 IL17RC CLTCL1 TRIM33 BBS2 TRIB2 GTF3C3 BAZ2A SMCHD1 MNAT1 TFPI RHOB CD37 GADD45A EXOSC2 CPSF6 MZF1 CLIC1 DDX10 EVI2B CD34 NPAT TUT4 DAPP1 CASQ2 CDC37 SLC17A2 KIAA1755 FAIM ENTPD6 NYX GARIN3 TAS1R1 TAPT1 ZNF236 CDH10 SMPD3 CAPNS1 ARRDC2 PROSER3 SREK1 GARNL3 TCF21 GRIA2 PRLR FBN2 CAPN11 ZNF599 EMSY RGS16 ZCCHC7 DNAJA1 OIP5 FBXO8 ZNF281 EGLN2 TMEM61 TGFB1 SRA1 SETD5 C1RL DKK4 GFRA4 ORC5 ZSCAN9 APOBEC3H LRP10 SYNPR ARHGEF18 GALM CDH26 OLIG2 HDHD5 ABT1 TTC28 DNMT1 LRIF1 CAPS C3orf52 MEST ZNF763 H4C13 DUSP5 DMWD BTNL3 ALX4 MTM1 APOO SH3GLB1 TSEN34 CUEDC2 OPTN MOB3C YY1AP1 SOBP CDC45 GINS4 DNASE1L2 NEUROG2 FAM76B MTBP SLC2A3 HSPA12B XCL1 GJA1 PDGFA NKX2-5 SLC7A1 PPP1CB AKAP8L ALDH7A1 PSMD6 ABCD1 ZBTB21 SPX CUX1 KIAA1958 NBN SOX1 GPX2 HTRA2 OMA1 SUDS3 MAP4K5 SLC25A23 CLC PDPN CD300C SETD2 NUP88 HMX1 CEACAM7 TSLIG3A SNRNP200 GGT7 LHX3 CTCF AVP HOXB8 TACC1 ALAS2 COPB2 ZNF143 ZNF536 SLC25A36 NAP1L2 TMC2 CEACAM21 SLC12A6 SSX3 NCOA4 HRG GTSF1L AP5M1 AAMP ZNF22 CGA NCOA3 FH FAP CYBB TRAT1 GGNBP2 KHDC4 ZNF660 ZBTB17 PSMD8 CHD7 TCN1 HRH2 ID3 RADX ACADS ZNF787 UBQLN4 FLT3LG FOXE3 GPR156 OR7G3 LTN1 DPPA5 TBC1D10C DAZAP1 AGTR1 CIC PTPDC1 KLK14 LUC7L3 CDC16 ZBTB39 NPAS3 LFNG ZNF721 PTPRG NEUROG3 ZNF562 LRTM1 TIMM8A MYH3 SLC6A5 ZSWIM5 DTX3 DELE1 SLITRK6 DLX5 PCF11 PSG9 ADRA2C CEP89 ZUP1 DALRD3 SERPINA4 GOLGA4 CYB5R4 PKDREJ SAMD9L MANF MATK ATP6V0A1 PCNX4 PODN HOXB13 CHRND ZIK1 RBBP4 DGKD MATR3 FBXL14 CTRL CSNK1G2 HAUS3 FBXL12 CRY1 GRK4 TATDN2 ZNF264 TONSL TUBA1C RBM12 NEK11 IGF2BP3 SERHL2 HOXD3 KDELR1 RIF1 FASN PASD1 AP4E1 FZD3 VPREB1 PTPN7 ZSCAN18 ELN SPON1 GRAMD1A PSG8 SNRPF GPR157 LAT2 PEAK1 SLC22A7 TNRC6C SERPING1 DHX9 TSC22D3 RREB1 GTF2I CEL CEP57 SOX12 KNL1 NPC1L1 POLR2H ZNF154 TM4SF18 DICER1 SEMA3F RAB28 SEC63 KANSL1 KAT7 HUS1 SH3GLB2 OR52A1 C11orf68 AK2 AMN OR10J1 HYPK DCTN4 ZIM2 SRSF4 ELANE APPL1 DPYD VAMP2 ZKSCAN7 NARS2 BCL9 BTN1A1 USP39 PRKAR2B LAMA3 NR2C2 THSD7A PGBD1 THOC2 POR SLC71A1 HCFC1 LETM2 MED12 HSP90B1 SPATA18 SFTPB PADI1 EFNA2 SPINT2 ARHGEF4 HMGCR TOMM40L HNRNPDL NAA16 MYH6 TNFAIP6 NUP205 HAPLN2 RPL26L1 NKX3-2 INHBA IFITM3 ZNF221 C1orf105 TTC5 SOX18 OR2T11 SLC23A2 INCENP PNLIPRP1 ZNF43 CDH5 RFTN2 MROH7 TCL1B MYF6 KATNIP ZNF614 CLIC5 CNOT6 SOFU1 PRR14 SLC39A2 ARHGAP1 ATRX RELB SMCR8 SASH3 PTPRS OR3A2 HOXD10 CAMKMT FDX2 ZFP30 HOXD8 ANKRD2 ELMOD3 ZSCAN32 TFRC DHX30 FERRY3 CAMSAP2 HAUS2 NOS2 LCE2C SFTPD TIGAR P2RX1 HOXA5 NFATC2 NT5DC3 ACTR5 GABPB2 GPR173 PABPC4 ADRA1A CEP85L EEF2 GRIN1 THUMPD3 BLOC1S1 SYT13 BRAP PPP1R14D JPT1 ENAM LY6G6F SGO2 GNRH2 UTS2R VPS41 SCAF4 ATP8B3 LARS1 PSG3 ICAM3 LSM8 PRPF31 RRAS MFSD1 REG1B SCAMP1 RPRD2 TOP2A BRSK1 ZKSCAN3 GSTA4 VPS4A C1S ASB1 ZNF569 PRRC2B ZNF627 TREML2 YBX2 MNT BCL2 E4F1 BAG3 SSBP3 BTAF1 NANOG RCE1 P4HA1 ZNF207 SIKE1 FOXH1 USP6 EZH2 DNAH3 CNN1 SEMA3B CAMSAP1 POFUT1 AANAT SFT2D2 SNRPA1 UBXN1 GPSM2 HOXA9 MYCL APLP1 NCF4 ADGRG1 NR0B2 GBP2 ADAM15 METTL16 CEP68 GRAMD2B RPL3L YTHDC1 ATP11A SERPINA7 ZNF85 SP2 NUDT11 YTHDF3 C1orf94 SFSWAP PIK3R3 FBXL3 MME CFB PDCD11 ZNF764 NCOA6 THRA NUP160 GLI2 ZNF480 BET1L EVA1B ABL2 H4C1 PTGES2 HRK NFXL1 NAV2 ZFY ARAP2 H1-10 DTL METTL1 LCE1F ZNG1A FOXI1 IL10RA ASXL1 ZYG11B PXYLP1 ARL5B RAD54B NOTCH1 ACTA1 SLC37A3 TFEC KLF15 CHRNB3 CSNK1E ITGB1BP2 NETO1 DPY19L3 B3GAT3 RPS6KC1 BABAM2 DYNC1LI1 CFLAR TPPP2 ARMCX1 TM4SF5 BYSL AFTPH TAF5 TOP2B BPTF COL4A2 ITGB3BP USP34 MUC12 CRHR1 BIRC6 TSPAN9 MAPK9 BAHD1 MGAT4A EPN3 PGLS INF2 NF1 POU3F3 HES6 FRMD8 KLHDC7A ENTPD4 UNK DMPK KDM6B NLRX1 KISS1R TRIM37 GLT8D1 RBBP6 UBE2L6 COL11A2 CHRD PLAAT3 ACTN3 MRPS24 ZCCHC14 FGF10 CCIN SPOCK3 BRIX1 LRRC45 ALDH3A1 CNOT1 RAB3B BNIP2 IGF1R APBB1IP ZNF551 BMP15 ZNF681 MTG2 PRKAR1B SNRK VNN1 POLG2 NUDT2 NUMA1 FUT6 RNF166 UBA2 MYSM1 ABCE1 TNPO1 ADNP CD300LB CRYAB LAPTM4B F2RL2 IFITM5 EFNA1 TULP3 DNMT3B RGS12 SNTB2 ALG6 COL3A1 ILF3 CBX2 CCL11 GSN YES1 APOOL TIA1 MYOC GSE1 IL12A USP29 ACTA2 KLF12 ZNF674 UBE3C TMX3 PRKAB2 MTIF2 CLIP3 OR8D1 CCSER2 U2SURP ZNF334 MARK3 NFKBIE CAPN5 ECT2 SACK1A ERCC8 FAAH2 LMF2 GMEB2 ATAT1 CCL21 PTOV1 CHD4 LILRB3 ZNF219 TAMALIN ABI2 B4GALNT4 DLX4 ZNF567 UBA52 ZNF134 GPBP1L1 HINFP PCGF2 ALKBH7 CA6 ZNF576 KRT6C GARIN2 ANKRD36B SPAM1 RPN2 KLK2 C2CD4C CDC14B DISP3 BRCA1 RNF25 C1QL1 LRRC17 DRC11 TFAP2A KBTBD7 SP4 FSCN3 SART3 AK7 CRTC1 LRWD1 SLC12A9 S100A10 ZNF24 MCOLN2 SMG1 AP3S1 ANP32E OTOR GK2 RAVER1 PAGE1 CDK5R1 FBXO11 RGS17 ADGRB3 RAD17 DOP1A DRC3 ZBTB18 SLC35A5 COL6A3 TMEM89 ACTRT1 PLAC9 EIF4EBP1 CTXN1 SNF8 GCNT1 RBL2 NAV1 ZNF682 PPP1R13B ZMAT5 GPR137 HNRNPH1 APMAP AFAP1 ARID3B COL26A1 MYOD1 ARF5 ACTL7A QTRT2 BAAT CYP2A7 PPP2R5E ADAMTSL1 ATP2C2 TRIM26 LSM7 ALOX15B LYL1 BTN3A3 ESCO1 VPS53 KLK13 SCARF2 PRSS21 EIF2AK3 CD74 COPS3 USP48 LGI2 HOXC8 PHF20L1 TMEM168 ZNF345 ZNF610 ZNF662 F13A1 EMP3 LCE1A ARMCX3 CTCFL URB1 DERL1 MATCAP2 HSH2D HIRA PKNOX2 PLPBP ZNF696 CPLX2 CYP11B1 ELOC BLZF1 SRCAP RPS6KA1 EVX1 ALKBH4 DMXL2 TMPRSS6 SUCO C5orf24 EFR3B SOX9 GRSF1 MTA1 CCDC80 BTBD2 MMP28 CCL23 DNAJC6 SRPK2 SOHLH2 HMGN2 LY6G6C ALPL LMTK2 ZFHX2 TOP3B CLCN1 PXT1 DOCK2 KCNC3 JOSD1 RAB11FIP4 BCL2L14 DNMT3L ELAVL3 NPFFR2 HAVCR2 SKP2 MYO10 ADAM12 PLAGL2 KCTD16 CELF3 SHROOM4 SRC LRAT PCYT1B IER5 PPP1R12B HGF IRF4 CLASP2 ZC3H13 PRRC2A NASP WNK4 SUPT16H RBM15 EFEMP1 DCAF7 NPR3 CD93 SLC1A2 CHP2 AGXT2 CHD8 UNC93B1 CBLL1 MYT1 KCNF1 TMEM161A OMP CEP112 FXYD2 YLPM1 FAM174B PCBD2 LDOC1 HDAC7 GRHPR ATF7 UNC5CL GLUD2 LMBRD2 TRIM31 TRIM38 OPHN1 ZNF177 HNRNPH3 NXPE4 CLASRP GLCCI1 CDAN1 CD96 ARPC4 OR5B17 BRAT1 ZNF500 ETS1 FAXDC2 POU4F1 CTSA ABHD17B NPHS2 ALOXE3 BTN2A2 CCDC138 NFRKB C22orf31 TCF15 CRP DUSP1 FKBP10 H2AC8 SPINT1 TMEM63B ARFGAP1 DNASE1 SNX4 CDSN PLEKHS1 TP53I11 RPRML ITPR2 TCOF1 SNRNP25 CELF6 DPP8 ALDH3B1 CREB3L1 ST8SIA1 C19orf18 PIAS4 AUTS2 SIN3B ABCC2 NDUFA1 CD160 ACP3 MRE11 ETNK1 CYP2J2 KLRC4 UBE2E3 CEND1 ZC3H10 TCF4 CSTF1 LIG3 DEPDC5 ADPRH ANK2 TNNT2 MED14 HTATSF1 CSH2 DOT1L RBM12B ZBTB34 MMP13 FCHSD2 RELCH STAG1 AASS USE1 ITGB4 PEX1 CDH20 CDH15 KCNN1 LIMK1 CHSY1 LAMTOR2 STH ILF2 FAM163A DCAF5 NKX2-1 SHPRH VAX2 KCNJ13 ZNF425 CCDC85A SPATA13 DHFR2 OR2A12 C4orf46 RFX3 POLR2B UTP6 ZNF8 BET1 POF1B HOOK2 GMIP MYBPC1 SCN1A RAB8A ARHGAP45 CUEDC1 RFXAP VDAC1 TMEM259 MED1 PTGFRN ZNF14 SIPA1L1 FOXJ3 TM9SF4 EMCN CEBPE SAMD11 PKLR TAS2R7 CPA6 MORC3 ATP5PB SRSF3 SMARCE1 MPND RAB11B VRK3 NPAS1 GPR150 SP100 ATP2A3 TP53 TRA2A RAF1 CNTN1 TTI2 TCF19 FUS ADM2 VWA7 FLI1 ZNF45 KRTAP7-1 STIM1 KLHL9 RIBC2 ZNF711 ZNF568 RNFT2 SLC29A2 NRAP MOCS2 OLIG1 HNF4A ZNF133 KANK3 NFKBIB HES7 HOXD12 TIGD1 TMEM109 FOXP1 NPC2 MAGEA8 SMARCC1 PLEKHH3 KRT12 CPO RELL1 CACNA1I SAE1 ADAM11 ZNF20 COL19A1 NDUFB9 L3HYPDH ZNF561 GATAD1 ZNF337
